Gene lists read by software from the paper's tables and supplementary files (Rummagene). Names were converted to human gene symbols, whatever the organism studied; row order is not kept.

Genes (80): NPM1, KDM1A, RBBP4, ZMYND11, TRIM28, RNASEH2B, MMP9, HNRNPA1, CBX7, PEA15, CREG1, HOPX, XAF1, APEX1, BIN1, DKC1, RAP1GAP, DUSP6, ZDHHC3, BCL2, MAF, WSB1, ETS2, ATM, DPP4, TLR2, SERPINB2, HK3, CDKN1C, MAPK14, BCL6, MYC, MATK, TXN, IL1RN, TRRAP, PRKCH, WIPI1, HMGB2, SMAD3, CLU, MARCKS, LMNB1, GNG11, RRAS2, CTNNAL1, IMMT, ABI3, TP53I3, JAK2, HSPA9, LCN2, ASPH, PARP1, MEF2A, DDAH2, MAD1L1, CTSD, HSP90AB1, TFDP1, PRPF19, DNMT1, PEBP1, IL1R1, ANAPC1, NF2, SGK1, CEACAM1, NOLC1, RBX1, BCL11B, PDCD10, PYGL, ETS1, PDCD4, TGFBI, MAP2K6, HAUS4, INPP4B, AKR1B1
Column: aging-16-205574-s005.docx-0-Gene_symbol

Genes (47): PDCD4, DPP4, MATK, PRKCH, MYC, CBX7, TGFBI, MEF2A, NF2, SMAD3, RBX1, PEA15, HMGB2, RNASEH2B, BCL6, ASPH, IMMT, ZDHHC3, CREG1, BCL11B, ABI3, CTNNAL1, BIN1, PARP1, DUSP6, TLR2, MAD1L1, SERPINB2, ATM, ANAPC1, ETS1, RAP1GAP, LMNB1, WIPI1, PRPF19, CDKN1C, PYGL, PDCD10, MAPK14, HAUS4, TRIM28, SGK1, INPP4B, TFDP1, BCL2, XAF1, LCN2
Column: aging-16-205574-s006.pdf-0-Gene_symbol

Genes (32): MAF, NOLC1, HNRNPA1, MMP9, MARCKS, RRAS2, HK3, CEACAM1, MAP2K6, IL1RN, ZMYND11, PEBP1, WSB1, CTSD, DNMT1, TP53I3, GNG11, DDAH2, DKC1, AKR1B1, HSP90AB1, CLU, ETS2, HSPA9, JAK2, IL1R1, KDM1A, APEX1, NPM1, HOPX, TXN, RBBP4
Column: aging-16-205574-s006.pdf-1-TRRAP

Paper: PMC10929830
